Paper: PMC13809268
Gene lists read by software from the paper's tables and supplementary files (Rummagene). Names were converted to human gene symbols, whatever the organism studied; row order is not kept.

Column: v1.xml-Table_1-Selenoproteins
Genes (13): GPX4, SELENOT, SELENOP, SELENOK, TXNRD1, GPX3, SELENOW, GPX1, SELENOM, TXNRD2, MSRB1, SELENOI, SELENOS
